Gene lists read by software from the paper's tables and supplementary files (Rummagene). Names were converted to human gene symbols, whatever the organism studied; row order is not kept.

Genes (72): XPNPEP2 CTSL VEGFA RETN OLR1 SRC PTX3 TNFRSF1B RNASE3 CCL2 IL6 AGRP ESM1 HGF PAPPA LEP CXCL16 TF CHI3L1 HBEGF ITGB1BP2 SELE IL16 TNFRSF1A CXCL1 CXCL6 MMP1 TNFSF11 CCL3 KLK6 TNFRSF10B TNFRSF11B PLAUR CSTB CXCL8 IL18 MB FAS CASP8 CX3CL1 TNFSF14 CSF1 CD40 IL27 PECAM1 TEK GAL FGF23 CD40LG CTSD SELPLG IKBKG GDF15 IL6R CCL4 MMP10 FABP4 TNFSF10 KLK11 PRL MUC16 VEGFD MMP3 SIRT2 CCL20 EGF MMP12 KITLG SPON1 MMP7 MPO REN
Column: 12916_2022_2706_MOESM1_ESM.docx-2-Table_S3_Association_between_starch_intake_and_plasma_proteins_n_3_680_a; 12916_2022_2706_MOESM1_ESM.docx-4-Table_S5_Association_between_AMY1_copy_number_and_plasma_proteins_n_3_254
Caption: We created AMY**1**  Additional file 1: Table S1. A total of 10 single nucleotide polymorphisms associated with AMY1 copy number. Table S2. Association between intake of AMY1-GRS and CVD and mortality risk (n = 20,264). Table S3. Association between starch intake and plasma proteins (n = 3680). Table S4. Association between plasma proteins and CVD and mortality risk (n = 3680). Table S5. Association between AMY1 copy number and plasma proteins (n = 3254). Figure S1. Flowchart of participant selection from the Malmö Diet and Cancer Study. Figure S2. Restricted cubic spline plots to assess association between AMY1 copy number and CVD and mortality. Figure S3. Restricted cubic spline plots to assess association between AMY1-GRS and CVD and mortality. Figure S4. Association between intake of starch and risk of CVD and mortality by quintiles of AMY1-GRS (n = 20,264)

Paper: PMC9872432
